Paper: PMC8864156
Source: Rummagene, which extracts columns of genes from supplementary tables. Genes are given as human symbols even where the study used another organism, and not in the table's order.

Column: DataSheet2.xlsx-Table_S1-Table_S1_Differentially_expression_analysis_of_immune-related_genes_in_training_cohort
Caption: Click here for additional data file
Genes (2257): A2M AAMP ABAT ABCA1 ABCB1 ABCC3 ABCC4 ABCD1 ABCG1 ABHD3 ABL1 ACADM ACAP1 ACAT1 ACE2 ACHE ACO1 ACP3 ACP5 ACTA1 ACTN4 ACTR3 ACVR1B ACVR2A ACVR2B ACVRL1 ADA2 ADAM10 ADAM12 ADAM17 ADAM28 ADAM8 ADAMTS12 ADAMTS3 ADAR ADCY8 ADCY9 ADCYAP1R1 ADGRE1 ADGRE3 ADIPOQ ADIPOR1 ADIPOR2 ADM ADM2 ADRB1 ADRB2 ADRM1 AEN AFP AGER AGRP AGT AGTR1 AGTR2 AHCYL1 AHCYL2 AHNAK AHR AHSA1 AHSG AICDA AIF1 AIM2 AIMP1 AIP AIRE AKAP10 AKR7A3 AKT1 AKT2 AKT3 ALB ALCAM ALDH1A1 ALDH1A2 ALDH3A2 ALDH9A1 ALK ALOX15 ALOX15B AMBN AMELX AMFR AMHR2 AMPD2 AMT ANGPT1 ANGPT4 ANGPTL2 ANGPTL3 ANGPTL4 ANGPTL7 ANK1 ANKRD17 ANXA1 ANXA2 ANXA4 ANXA5 ANXA6 AOC3 AP3B1 APCS API5 APLNR APOA1 APOBEC3B APOBEC3C APOBEC3F APOBEC3G APOD APOH APOL3 APOM AQP3 AQP9 AR ARAF ARF6 ARG1 ARG2 ARHGAP10 ARHGAP25 ARL1 ARRB1 ARRB2 ARTN ASB4 ASCC3 ASGR1 ASGR2 ASPH ATF2 ATF3 ATF6 ATG12 ATG5 ATG9A ATIC ATM ATP10D ATP2A3 ATP5F1A ATP5F1B ATP5MG ATP6V0A2 ATP6V1A ATP6V1B2 AURKA AVP AVPR1A AVPR1B AVPR2 AXL AZGP1 AZI2 AZU1 B2M B3GALNT1 B3GALT2 B3GAT1 B3GNT3 BACH2 BASP1 BATF BATF3 BAX BCL10 BCL11B BCL2 BCL2A1 BCL2L1 BCL6 BCOR BCR BDKRB2 BDNF BECN1 BGN BID BIK BIN1 BIRC2 BIRC3 BIRC5 BLK BLNK BMP1 BMP10 BMP15 BMP2 BMP3 BMP4 BMP5 BMP6 BMP7 BMP8A BMP8B BMPR1A BMPR1B BMPR2 BMX BPHL BRD4 BRD8 BRIP1 BSG BST1 BST2 BTC BTK BTN2A2 BTN3A1 BTN3A2 BTN3A3 BTNL2 BTNL8 BZW2 C1GALT1C1 C1QA C1QB C1QBP C1R C1S C1orf54 C2 C3 C3AR1 C4BPA C4BPB C5 C5AR1 C5orf15 C6 C7 C8A C8B C8G CA2 CA9 CACYBP CADM1 CALCA CALCB CALCOCO2 CALCR CALCRL CALD1 CALM1 CALR CAMK2A CAMKK2 CAMP CAMTA1 CANX CAPG CAPRIN1 CAPZA1 CARD8 CASP1 CASP10 CASP3 CASP4 CASP5 CASP6 CASP7 CASP8 CASQ1 CAT CAV1 CAVIN2 CBL CBLB CBLC CBX6 CBX8 CCDC134 CCDC88A CCK CCL1 CCL11 CCL13 CCL16 CCL17 CCL18 CCL19 CCL2 CCL20 CCL21 CCL22 CCL23 CCL24 CCL25 CCL27 CCL4 CCL5 CCL7 CCL8 CCN2 CCN5 CCNA1 CCNA2 CCNB1 CCND1 CCNT1 CCR1 CCR10 CCR2 CCR3 CCR4 CCR5 CCR6 CCR7 CCR8 CCR9 CCRL2 CCT6B CD14 CD151 CD160 CD163 CD180 CD19 CD1A CD1B CD1C CD1D CD1E CD2 CD200 CD207 CD209 CD22 CD226 CD24 CD244 CD247 CD27 CD28 CD300A CD320 CD33 CD34 CD36 CD37 CD38 CD3D CD3E CD3G CD4 CD40 CD40LG CD44 CD46 CD47 CD48 CD5 CD52 CD53 CD55 CD58 CD59 CD5L CD6 CD63 CD69 CD7 CD70 CD72 CD74 CD79A CD79B CD80 CD81 CD83 CD84 CD86 CD8A CD9 CD96 CDA CDC25C CDC42 CDC5L CDC7 CDH1 CDH2 CDH3 CDH5 CDK4 CDK5 CDK5R1 CDK6 CDK9 CDKN1A CDKN2A CDKN3 CDR2L CDX2 CEACAM1 CEACAM3 CEACAM5 CEACAM8 CEBPA CEBPB CEBPD CEBPE CENPF CER1 CETN3 CETP CFB CFH CFL1 CFLAR CFP CFTR CGA CHGA CHGB CHI3L1 CHIT1 CHP2 CHST12 CHST15 CHUK CIITA CIRBP CISH CKLF CLCF1 CLCN5 CLDN4 CLEC10A CLEC11A CLEC1A CLEC1B CLEC2D CLEC4A CLEC4E CLEC4M CLEC5A CLEC7A CLIC2 CLIC3 CLTB CLTC CMA1 CMKLR1 CMTM6 CNOT4 CNOT8 CNPY3 CNR1 CNR2 CNTF CNTFR CNTN2 COL17A1 COL18A1 COL4A1 COL4A4 COL5A3 COLEC10 COLEC12 COPS5 COPS8 CORO2A COX5B COX7A2L CPA3 CPM CR2 CRABP1 CRABP2 CREB1 CREBBP CRH CRHR1 CRHR2 CRK CRKL CRLF1 CRLF3 CRP CRTAM CRY2 CRYBB1 CSE1L CSF1 CSF1R CSF2 CSF3 CSF3R CSH1 CSHL1 CSK CSNK2A2 CSPG4 CSPG5 CSRP1 CSRP2 CST4 CSTA CSTB CTBS CTCF CTF1 CTLA4 CTNNAL1 CTNNB1 CTSB CTSD CTSE CTSG CTSH CTSK CTSS CTSZ CX3CL1 CX3CR1 CXCL1 CXCL10 CXCL11 CXCL12 CXCL13 CXCL14 CXCL2 CXCL3 CXCL5 CXCL6 CXCL9 CXCR3 CXCR4 CXCR5 CXCR6 CYBA CYBB CYLD CYP19A1 CYP27A1 CYP27B1 CYRIA CYSLTR2 CYTH1 CYTIP DAB1 DACH1 DAPK1 DAPK2 DAPP1 DARS1 DAXX DAZAP2 DCK DCLK1 DCN DCT DDIT3 DDX1 DDX17 DDX21 DDX3X DDX41 DEFA4 DEFA5 DEFA6 DEFB1 DEFB126 DEPDC5 DES DGKA DHCR24 DHX58 DHX9 DIAPH1 DICER1 DKK1 DKK2 DKK3 DLC1 DLK1 DMBT1 DNAJC12 DNM1L DNMT1 DNMT3B DOCK9 DOK3 DPP4 DPYD DR1 DSE DUOX1 DUOX2 DUSP1 DUSP10 DUSP14 DUSP2 DUSP6 DYNLL1 DYRK2 E2F1 EBAG9 EBI3 ECD ECSIT EDIL3 EDN1 EDN2 EDN3 EDNRA EDNRB EED EEF1A2 EGF EGFL7 EGFR EGLN3 EGR1 EGR3 EHMT2 EIF1 EIF2AK2 EIF3M EIF4E ELANE ELAVL1 ELF1 ELF4 ELF5 ELMO2 ELN ELOB ELOC EMP1 EMP2 EMP3 ENC1 ENG ENO1 ENPP1 ENTPD1 ENTPD2 ENTPD5 EPCAM EPHA2 EPHA3 EPO EPOR EPS8 ERAP1 ERAP2 ERBB2 ERBB3 ERBIN EREG ERN1 ESR1 ESR2 ESRRA ESRRG ETS1 EVI5 EXO1 EXOSC9 EYA3 EZH2 F11 F11R F12 F13A1 F2R F2RL1 F2RL2 FABP1 FABP2 FABP3 FABP4 FABP6 FABP7 FADD FANCA FANCC FAP FAS FASLG FBXW7 FCAR FCER1A FCER1G FCER2 FCGR2B FCGR3B FCGRT FCN1 FCN2 FCN3 FCRL2 FES FFAR2 FGA FGF1 FGF12 FGF13 FGF14 FGF16 FGF17 FGF18 FGF2 FGF20 FGF21 FGF22 FGF23 FGF3 FGF5 FGF6 FGF7 FGF8 FGF9 FGFR1 FGFR2 FGFR3 FGFR4 FGL2 FGR FHIT FKBP4 FKBP5 FLI1 FLT3 FLT3LG FLT4 FMOD FN1 FOLH1 FOLR1 FOS FOSB FOSL1 FOXA2 FOXM1 FOXO1 FOXO3 FOXP3 FPR1 FPR2 FRAT2 FRMD4A FSHB FSHR FST FSTL1 FTL FUCA1 FURIN FUT4 FUT5 FXR1 FXYD3 FYB1 FYN FZD1 FZD2 FZD7 FZR1 G3BP1 GAB1 GABARAP GADD45B GADD45G GAL GALR2 GALR3 GAS6 GAST GATA2 GATA3 GATA4 GATA6 GATM GBP2 GCG GCH1 GCNT1 GDE1 GDF10 GDF11 GDF15 GDF2 GDF3 GDF5 GDF9 GDNF GEMIN6 GFAP GFPT2 GH1 GH2 GHR GHRH GHRHR GHSR GIP GIPR GJA1 GKN1 GLI1 GLIPR1 GLP1R GLP2R GLRX GLS2 GLUD1 GM2A GMDS GMFB GMFG GMPR GNAI1 GNAI2 GNAI3 GNB2 GNG7 GNLY GNRH1 GNRH2 GNRHR GP2 GPA33 GPC3 GPI GPNMB GPR137B GPR17 GPR18 GPR183 GPR25 GPR27 GPR32 GPR65 GPR68 GPRC5C GPSM3 GPX1 GPX4 GRAP2 GRB2 GREM1 GREM2 GRIN1 GRK5 GRN GRP GSK3A GSK3B GSN GSS GSTA4 GSTP1 GUCA2A GUSB GZMA GZMB GZMH GZMK GZMM HAL HAMP HBEGF HCK HDAC1 HDAC11 HDAC2 HDAC3 HDAC4 HDAC5 HDAC6 HDAC9 HDC HDGF HERC5 HEY1 HFE HGF HHLA2 HIF1A HIF1AN HIGD1A HIVEP2 HK3 HLA-A HLA-B HLA-C HLA-DMA HLA-DMB HLA-DOA HLA-DOB HLA-DPA1 HLA-DPB1 HLA-DQA1 HLA-DQB1 HLA-DRA HLA-E HLA-F HLA-G HMGB2 HMGB3 HMGN1 HMMR HMOX1 HNF4A HNF4G HNMT HNRNPL HOXA1 HOXC10 HP HPGD HPSE HRAS HRG HRH1 HRH4 HS2ST1 HS3ST1 HSD11B1 HSF1 HSP90AA1 HSP90AB1 HSP90B1 HSPA14 HSPA1L HSPA2 HSPA4 HSPA5 HSPA6 HSPA9 HSPB6 HSPB8 HSPBP1 HTN1 HTN3 HTR1A HTR2B HTR3A HTR3B HUNK HYOU1 IAPP IARS1 ICAM1 ICAM2 ICAM3 ICOS ICOSLG ID1 ID2 ID3 IDH1 IDH3A IDO1 IFI16 IFI27 IFI6 IFIH1 IFIT1 IFIT2 IFIT3 IFIT5 IFITM1 IFITM2 IFITM3 IFNA1 IFNA10 IFNA16 IFNA2 IFNA21 IFNA5 IFNA7 IFNA8 IFNAR1 IFNAR2 IFNB1 IFNG IFNGR1 IFNGR2 IFNW1 IFRD1 IGF1 IGF2R IGFBP1 IGFBP2 IGFBP5 IGFBP7 IGSF6 IKBKB IKBKE IKZF1 IKZF2 IL10 IL10RA IL10RB IL11 IL11RA IL12A IL12B IL12RB1 IL12RB2 IL13 IL13RA1 IL13RA2 IL15 IL15RA IL16 IL17A IL17B IL17RA IL17RB IL17RC IL18 IL18R1 IL18RAP IL19 IL1A IL1B IL1R1 IL1R2 IL1RAP IL1RAPL1 IL1RN IL2 IL20RA IL21 IL21R IL22 IL22RA1 IL23A IL24 IL25 IL26 IL27RA IL2RA IL2RB IL2RG IL3 IL32 IL33 IL33R IL36R IL4 IL4R IL5 IL5RA IL6 IL6R IL6ST IL7 IL7R IL9 ILF3 ILK IMPDH2 ING4 INHA INHBA INHBB INHBC INHBE INPP5D INPP5F INS INSIG1 INSL3 INSL4 INSL5 INSL6 INSR IP6K1 IRAG2 IRAK1 IRAK3 IRAK4 IRF1 IRF2 IRF2BP1 IRF3 IRF4 IRF5 IRF7 IRF8 IRF9 ISG15 ISG20 ISG20L2 ITCH ITGA2B ITGA3 ITGA4 ITGA9 ITGAE ITGAL ITGAM ITGAV ITGAX ITGB1 ITGB2 ITGB3 ITGB4 ITIH1 ITIH2 ITK ITPR1 ITPR3 ITSN2 IVNS1ABP JAG1 JAG2 JAK2 JAK3 JAM3 JMJD6 JUN JUND KANK2 KAT2B KCNH2 KCNJ8 KDM4C KDM5D KDM6B KDR KEAP1 KHSRP KIF11 KIF20A KIF2C KIR2DL1 KIR2DL3 KIR2DS4 KIR3DL1 KIR3DL3 KIT KITLG KL KLF4 KLF5 KLHL21 KLHL27 KLHL7 KLK1 KLK3 KLKB1 KLRB1 KLRC3 KLRC4 KLRD1 KLRF1 KLRG1 KMO KNG1 KNTC1 KPNA1 KRAS KRT23 KRT7 KYNU L1CAM LAG3 LAIR1 LAIR2 LALBA LAMC1 LAMP1 LAMP2 LAMP3 LANCL1 LAT LBP LCK LCN1 LCN2 LCP1 LCP2 LDB3 LDHA LECT2 LEF1 LEFTY1 LEP LGALS1 LGALS2 LGALS3BP LGALS4 LGALS8 LGALS9 LGMN LGR4 LGR5 LHCGR LIF LIFR LILRA1 LILRA2 LILRA3 LILRA4 LILRA5 LILRB1 LILRB3 LILRB4 LILRB5 LIME1 LIPA LMBR1L LMNB1 LONRF3 LPA LRP1 LRRC32 LRRC42 LRRFIP1 LRRFIP2 LSP1 LST1 LTA LTB LTB4R LTB4R2 LTBP1 LTBP2 LTBP3 LTBP4 LTBR LTC4S LTF LTK LY6E LY75 LY86 LY9 LY96 LYN LYZ MADCAM1 MAF MAFB MAGEC1 MAGEC2 MAGED1 MAGEH1 MAK MALT1 MAN1B1 MANF MAP1LC3C MAP2K1 MAP2K2 MAP2K4 MAP2K6 MAP2K7 MAP3K1 MAP3K12 MAP3K14 MAP3K3 MAP3K4 MAP3K5 MAP3K7 MAP3K8 MAPK1 MAPK14 MAPK3 MAPK7 MAPK8 MAPK9 MAPKAPK2 MAPT MARCKSL1 MARCO MASP1 MASP2 MBD2 MBL2 MBP MC1R MC2R MC3R MC4R MC5R MCHR1 MCL1 MCM7 MDH1 MDK MDM2 MEFV MERTK MET MFF MFGE8 MFN1 MFN2 MGAM MIA MICA MICAL3 MICB MID1 MID2 MIF MINPP1 MITF MKNK1 MLANA MLH1 MLN MLNR MLST8 MMD MMP1 MMP12 MMP13 MMP15 MMP2 MMP25 MMP3 MMP7 MMP8 MMP9 MN1 MNDA MOCOS MPL MPO MPZL1 MR1 MS4A1 MS4A2 MS4A6A MSH2 MSLN MSN MSR1 MST1R MSTN MTA1 MTNR1A MTNR1B MTOR MUC1 MUC16 MUC4 MUC5AC MUL1 MX1 MX2 MYC MYCN MYD88 MYH9 MYL6B NCAM1 NCK1 NCKAP1L NCOA4 NCOR1 NCOR2 NCR1 NCR2 NCR3 NDP NDRG1 NDUFA13 NECTIN2 NEDD4 NENF NEO1 NEU1 NFAT5 NFATC1 NFATC2IP NFATC3 NFATC4 NFE2L2 NFIL3 NFKB1 NFKB2 NFKBIA NFKBIB NFKBIE NFYA NFYB NFYC NGF NGFR NKG7 NKIRAS2 NLRP1 NLRP2 NLRP3 NLRX1 NMB NMBR NOC2L NOD1 NOD2 NOL11 NOS1 NOS2 NOS3 NOTCH1 NOTCH2 NOTCH3 NOX1 NOX3 NOX4 NPC2 NPFF NPL NPM1 NPPA NPPB NPPC NPR1 NPR3 NPY NR0B1 NR0B2 NR1D2 NR1H2 NR1H3 NR1H4 NR1I2 NR1I3 NR2C1 NR2C2 NR2E1 NR2E3 NR2F1 NR2F2 NR2F6 NR3C1 NR3C2 NR4A1 NR4A2 NR4A3 NR5A1 NR5A2 NR6A1 NRAS NRG1 NRG2 NRIP1 NRP1 NRP2 NRTN NSD1 NT5E NTF3 NTN1 NTRK1 NTS NUCB2 NUDT6 NUP153 NUP214 NXN OAS1 OAS2 OAS3 OASL OBP2A ODC1 OFD1 OGFR OGN OGT OLFM4 OLR1 OPRD1 OPRK1 OPRL1 OPRM1 OPTN ORM1 OSBPL1A OSGIN1 OSM OSMR OTUB2 OTUD7B OXT OXTR P2RX5 P2RX7 P2RY10 P2RY14 PAEP PAK1 PAK2 PAK3 PAK4 PAK6 PARD3 PARP1 PAX1 PBRM1 PCBP1 PCBP2 PCK1 PCNA PCSK1 PCSK2 PDC PDCD1 PDCD1LG2 PDCD6 PDE4B PDE5A PDE6C PDGFA PDGFB PDGFC PDGFD PDGFRA PDGFRB PDGFRL PDIA2 PDIA3 PDIA4 PDK1 PDLIM7 PDPN PDYN PEBP1 PECAM1 PEG10 PELI1 PELI2 PELO PENK PF4 PF4V1 PGC PGF PGGHG PGLYRP1 PGLYRP4 PGR PGRMC2 PHLDA1 PI15 PI3 PIAS1 PIAS2 PIAS3 PIAS4 PIK3C3 PIK3CA PIK3CB PIK3CD PIK3CG PIK3IP1 PIK3R1 PIK3R2 PIK3R3 PIK3R5 PILRA PIM1 PIN1 PITPNM3 PKD2L2 PKLR PKN1 PLA2G2A PLA2G2D PLA2G4A PLAC1 PLAU PLAUR PLCG1 PLCG2 PLD1 PLEK PLG PLK1 PLSCR1 PLTP PLXNA1 PLXNA2 PLXNA3 PLXNB1 PLXNB2 PLXNB3 PLXNC1 PLXND1 PMAIP1 PMCH PML PMP2 PNOC PNPLA6 POLE POLR2F POMC PORCN POSTN PPARA PPARD PPARG PPARGC1A PPBP PPIB PPP1CA PPP1CC PPP2R2D PPP3CA PPP3CB PPP3CC PPP3R1 PPP4C PPY PQBP1 PRAME PRC1 PRDM1 PRDX1 PRDX2 PRF1 PRKAA1 PRKACA PRKCA PRKCB PRKCD PRKCE PRKCG PRKCI PRKCQ PRKDC PRKN PRKRA PRKX PRL PRLH PRLR PRMT1 PROC PROCR PROS1 PRSS23 PRTN3 PSAP PSAT1 PSCA PSMA1 PSMA7 PSMB10 PSMB5 PSMB8 PSMB9 PSMC2 PSMC3 PSMC4 PSMC5 PSMC6 PSMD1 PSMD10 PSMD11 PSMD13 PSMD14 PSMD2 PSMD3 PSMD4 PSMD5 PSMD6 PSMD7 PSMD8 PSME1 PSME3 PSPN PSTPIP1 PTAFR PTCD2 PTCH1 PTEN PTGDR PTGDS PTGER1 PTGER2 PTGER3 PTGER4 PTGES PTGES2 PTGFR PTGIR PTGS1 PTGS2 PTH PTH1R PTH2R PTHLH PTK2 PTK2B PTK7 PTMA PTN PTPN1 PTPN11 PTPN2 PTPN6 PTPRB PTPRC PTRH2 PTX3 PURA PVR PYCARD PYY RAB11A RAB1A RAB27B RAB38 RABEP1 RABEP2 RAC1 RAC2 RAC3 RAD21 RAD23A RAE1 RAF1 RAG1 RAG2 RALB RANBP9 RAP1A RARA RARB RARG RARRES2 RASGRP1 RASGRP3 RB1 RB1CC1 RBCK1 RBMS3 RBP1 RBP4 RBPJ RCAN1 RDX REG1A REL RELA RELB REST RET RETN RETREG1 RFTN1 RFX5 RFXANK RFXAP RGR RGS1 RGS16 RGS2 RHBDF2 RHOA RIGI RIPK1 RIPK2 RIT1 RLN1 RLN2 RNASE2 RNASE3 RNASEL RNASET2 RNF125 RNF128 RNF141 RNF41 RNF5 ROBO1 ROBO3 ROR1 RORA RORB RORC ROS1 RPL19 RPL37A RPS19 RPS24 RPS6KA4 RPS6KA5 RPS9 RRAD RRAGD RRP12 RSAD2 RUBCN RUNX2 RUNX3 RUSC1 RXFP3 RXRA RXRB RXRG RYR1 S100A1 S100A10 S100A11 S100A12 S100A13 S100A14 S100A2 S100A3 S100A4 S100A5 S100A6 S100A7 S100A8 S100A9 S100B S100G S100P S1PR1 S1PR2 S1PR4 SALL2 SAMHD1 SAMSN1 SARM1 SART3 SAV1 SCAMP5 SCARB1 SCARF1 SCG2 SCGB2A1 SCN5A SCRIB SCT SCTR SDC1 SDC2 SDC4 SDCBP SEC14L1 SECTM1 SELE SELL SELP SELPLG SEMA3A SEMA3B SEMA3C SEMA3D SEMA3E SEMA3F SEMA3G SEMA4A SEMA4C SEMA4D SEMA4F SEMA4G SEMA5A SEMA6A SEMA6B SEMA6C SEMA6D SEMA7A SEMG1 SEMG2 SENP2 SEPTIN4 SERPINA1 SERPINA3 SERPINB3 SERPINB4 SERPINB9 SERPIND1 SERPINE1 SERPING1 SERTAD2 SETD1B SFTPD SFXN3 SH2D1A SH3BP2 SHARPIN SHC1 SHC2 SHC3 SHH SIAH1 SIAH2 SIGIRR SIGLEC1 SIGLEC5 SIGLEC6 SIGLEC7 SIGLEC8 SIGLEC9 SIK1 SIRPA SIRPG SIRT1 SIT1 SIVA1 SKAP1 SKIC2 SKP2 SLA SLAMF1 SLAMF7 SLAMF8 SLC10A2 SLC11A1 SLC15A3 SLC22A17 SLC22A3 SLC25A37 SLC29A3 SLC45A2 SLC5A5 SLC6A4 SLC7A7 SLIT1 SLIT2 SLPI SLURP1 SMAD2 SMAD3 SMAD4 SMAD6 SMAD7 SMARCA2 SMARCA4 SMARCE1 SNAI1 SNAP23 SNCA SNIP1 SNX27 SOAT1 SOCS1 SOCS2 SOCS3 SOCS5 SOCS6 SOD1 SORL1 SORT1 SOS1 SOS2 SOX10 SOX2 SOX5 SOX9 SP1 SP100 SPAG9 SPARC SPCS3 SPHK1 SPHK2 SPI1 SPIB SPINK5 SPN SPP1 SPRY2 SQSTM1 SRC SREBF1 SREBF2 SRP54 SST SSTR1 SSTR2 SSTR5 ST14 ST3GAL6 ST8SIA4 STAB1 STAB2 STAC STAP1 STAP2 STAT1 STAT2 STAT3 STAT4 STAT5A STAT5B STAT6 STC1 STC2 STEAP1 STEAP4 STIM1 STK11 STUB1 STX4 SUZ12 SYCP1 SYK SYP TAC1 TACR1 TACSTD2 TAL1 TANK TAP1 TAP2 TAPBP TAPBPL TAX1BP1 TBK1 TBKBP1 TBX21 TCF4 TCF7L2 TCL1A TDO2 TEC TEK TERT TEX264 TFAM TFEC TFF2 TFR2 TFRC TG TGFA TGFB1 TGFB2 TGFB3 TGFBR1 TGFBR2 TGFBR3 THBD THBS1 THPO THRA THRB THUMPD2 TICAM1 TIE1 TIMM13 TINAGL1 TIPIN TK2 TLR1 TLR2 TLR3 TLR4 TLR5 TLR6 TLR7 TLR8 TM4SF5 TM9SF1 TMBIM6 TMED2 TMPRSS3 TMPRSS6 TMSB10 TMSB4Y TNC TNF TNFAIP2 TNFAIP3 TNFRSF10B TNFRSF10C TNFRSF10D TNFRSF11A TNFRSF11B TNFRSF12A TNFRSF13B TNFRSF14 TNFRSF17 TNFRSF1A TNFRSF1B TNFRSF21 TNFRSF25 TNFRSF4 TNFRSF8 TNFRSF9 TNFSF10 TNFSF11 TNFSF14 TNFSF15 TNFSF18 TNFSF4 TNFSF8 TNFSF9 TNIP1 TNIP2 TNIP3 TNK1 TOLLIP TOMM70 TOP1 TOX4 TP53 TP53I11 TP63 TP73 TPBG TPK1 TPM2 TPP1 TPP2 TPST1 TPTE TRADD TRAF1 TRAF2 TRAF3 TRAF3IP2 TRAF5 TRAF6 TRAFD1 TRAIP TRAT1 TREM1 TREM2 TREML2 TRH TRHR TRIB2 TRIB3 TRIM13 TRIM14 TRIM15 TRIM21 TRIM22 TRIM23 TRIM24 TRIM25 TRIM26 TRIM27 TRIM28 TRIM32 TRIM36 TRIM37 TRIM38 TRIM45 TRIM5 TRIM58 TRIM62 TRIM8 TRIM9 TRPC4AP TRPM2 TRPM4 TRPV2 TSC1 TSC22D3 TSHB TSHR TUBB3 TUFM TUSC2 TWIST1 TXK TXLNA TXN TXNIP TYK2 TYMP TYR TYRO3 TYROBP TYRP1 UBA52 UBASH3A UBE2N UBE2V2 UBE2W UBE3A UBXN1 UCHL1 UCN UCP1 UCP2 UGCG ULBP1 ULBP2 ULK1 UNC93B1 UPK3A UPP1 UQCRB USE1 USP2 USP4 USP7 USP9Y UTS2 VAMP3 VANGL1 VASP VAV1 VAV2 VAV3 VCAM1 VDR VEGFA VEGFB VEGFC VENTX VGF VIM VIP VIPR1 VIPR2 VLDLR VNN1 VNN2 VPS45 VTCN1 WAS WDR4 WDR62 WFDC2 WIPF1 WNT1 WNT2 WNT2B WNT5A WNT5B WT1 XBP1 XCL1 XCR1 XDH XIAP XPO6 XRCC5 YAP1 YBX2 YWHAE YY1 ZAP70 ZBP1 ZBTB16 ZC3HAV1 ZCCHC2 ZEB2 ZFPM2 ZMYND11 ZYX
